Paper: PMC6082955
Gene lists read by software from the paper's tables and supplementary files (Rummagene). Names were converted to human gene symbols, whatever the organism studied; row order is not kept.

Column: fphar-09-00847.nxml--Gene_symbol
Caption: By searching GEO database, datasets GSE**2**  The top 10 related genes in intestinal- or diffuse-type gastric cancerINTESTINAL-TYPEUBE2CCDH1ERO1LSCDSOX9CKS1BSPP1MMP11CENPFANLNDIFFUSE-TYPEFAT4SIPA1L2RAB23FBLN1ADH1BANXA10MGPMUC5ACFXYD1MMP15
Genes (20): MMP11, CENPF, ADH1B, SOX9, UBE2C, SPP1, MMP15, ANXA10, CKS1B, FAT4, MGP, ERO1A, FBLN1, RAB23, CDH1, MUC5AC, SIPA1L2, FXYD1, ANLN, SCD
